Paper: PMC12850066
Source: Rummagene, which extracts columns of genes from supplementary tables. Genes are given as human symbols even where the study used another organism, and not in the table's order.

Column: ADVS-13-e10991-s001.docx-3-Genes
Genes (33): ACOD1, ADAM8, CD14, CD36, CD74, CLEC4E, CSF3R, HFE, HPGD, HPSE, IL4, IL6, ITGAL, LACC1, MMP12, MSR1, NPPA, NPPB, NPY, PLEK, PLK2, PRDX1, RBPJ, RNASEL, SENP6, SESN1, SLC15A3, SLC7A11, SORL1, TGFBI, TLR8, TLR9, VPS11
